Paper: PMC2537991
Gene lists read by software from the paper's tables and supplementary files (Rummagene). Names were converted to human gene symbols, whatever the organism studied; row order is not kept.

Column: v1.xml-Table_1-Gene
Genes (5): APC, AXIN1, CTNNB1, MLH1, MSH2
